Paper: PMC3670474
Gene lists read by software from the paper's tables and supplementary files (Rummagene). Names were converted to human gene symbols, whatever the organism studied; row order is not kept.

Column: bjc2013170a.nxml--Gene_name
Caption: previously described (Rogers et al, 2012a). Primer sequences and annealing temperatures are displayed in **Table 1**  Primer sequencesLEF1ZIC2MSX1PLXNB2AXIN2GAPDH
Genes (6): AXIN2, GAPDH, LEF1, MSX1, PLXNB2, ZIC2

Column: bjc2013170x3.pdf-0-TargetID
Caption: Click here for additional data file
Genes (27): ATP6V1C2, AXIN2, CASZ1, DCXR, EFHD1, ELL3, ENPP1, ESX1, GAB2, JAG2, KCTD11, LAMA5, LEF1, LRRC45, MAP4K2, NRN1L, PCP4L1, PFKL, PIGQ, PLXNB2, RNF43, SRPK3, TMEM132C, WDR90, WNT3A, ZNF185, ZNRF3

Column: bjc2013170x3.pdf-1-PLD2
Caption: Click here for additional data file
Genes (30): ADAMTS5, ANGPTL6, ARHGAP21, B9D1, CCDC74A, CCDC74B, CDK2AP2, CEP112, CRABP2, CYP39A1, ELOVL7, GATA5, GCGR, KIF7, LIPF, MSX1, NOTUM, POLR2C, PYCR3, RAB11FIP1, SACK1H, SLC19A1, SMARCD2, STK11IP, TAS1R1, TLX1, TRIP11, VIPR1, ZIC2, ZNF358
